Paper: PMC5932389
Gene lists read by software from the paper's tables and supplementary files (Rummagene). Names were converted to human gene symbols, whatever the organism studied; row order is not kept.

Column: fphar-09-00351.nxml--cytokine
Caption: Table **3**  The inflammatory cytokines in the serumIL-2IL-4IL-5IL-10IL-13IL-17IL-33IFN-γTGF-β
Genes (6): IL10, IL13, IL17A, IL2, IL4, IL5
